Paper: PMC10107474
Source: Rummagene, which extracts columns of genes from supplementary tables. Genes are given as human symbols even where the study used another organism, and not in the table's order.

Column: PIN-73-12-s001.docx-0-Antibody
Caption: the diseases discussed in this review are summarized in Table 1. Supporting Information: Table **S1**  Supporting information  Click here for additional data file
Genes (5): BCOR CCNB3 NKX2-2 NKX3-1 PAX7
